Gene lists read by software from the paper's tables and supplementary files (Rummagene). Names were converted to human gene symbols, whatever the organism studied; row order is not kept.

Genes (8): SCN10A SCN1A SCN2A SCN3A SCN4A SCN5A SCN8A SCN9A
Column: aws225.nxml--Channel
Caption: The nine different VGSC α-subunits are differentially expressed (**Table 1**)  Expression patterns in relation to known effects of human and mouse mutants of VGSCsSCN1ASCN2ASCN3ASCN4ASCN5ASCN8ASCN9ASCN10ASCN11ASCN7ASCN1BSCN2BSCN3BSCN4B

Genes (14): SCN10A SCN11A SCN1A SCN1B SCN2A SCN2B SCN3A SCN3B SCN4A SCN4B SCN5A SCN7A SCN8A SCN9A
Column: aws225.nxml--Gene

Paper: PMC3437034
